Gene lists read by software from the paper's tables and supplementary files (Rummagene). Names were converted to human gene symbols, whatever the organism studied; row order is not kept.

Genes (11): VIM, STAT3, MMP9, MYC, NR1H4, JAK2, TCEAL1, GAPDH, JAK1, CASP3, SOCS3
Column: JCMM-24-14549-s001.docx-1-Antibodies; JCMM-24-14549-s001.docx-1-Source
Caption: performed as described previously. 21 The sequences of primers were summarized in Supplementary Table **S1**  Supplementary Material  Click here for additional data file

Paper: PMC7754034
